Paper: PMC4100821
Gene lists read by software from the paper's tables and supplementary files (Rummagene). Names were converted to human gene symbols, whatever the organism studied; row order is not kept.

Column: pone.0102281.s002.xlsx-Table_S1-Gene_symbol
Caption: which were selected according to the availability of RNA. Primer sequences are provided in **Table S1**  Primer sequences and properties of the transcripts evaluated by RT-qPCR.(XLSX)  Click here for additional data file
Genes (7): HMBS, SRF, HPRT1, GAPDH, SRC, BAD, MYOCD

Column: pone.0102281.s003.xlsx-Table_S2-Gene_Name
Caption: clustered with the LMS-R samples. The IPA network analysis generated three main interactions networks (**Table S2**)  Description of differentially expressed genes in LMS and UPS categorized in three main interaction networks according to IPA software.(XLSX)  Click here for additional data file
Genes (117): RPS6KA5, ATP1A2, TOB1, TSPYL1, SLC8A1, CAMK2G, MYOM2, KCND3, PNKD, ACTA2, CD9, MPDZ, ITGB1BP2, PRDX2, XK, TMOD1, SGCA, CNN1, PDE4D, ACTN1, MYOCD, ACTC1, MCAM, CALD1, GNAZ, DOCK3, SLC25A4, PLXNB1, CYFIP2, EXOC6, PCP4, PPP1R3C, JAM3, C1QTNF2, MYLK, RAB5B, ADCY5, CFL2, APBB1, TNS1, TUB, SRC, CA3, ING4, LAMA5, HEPH, LDB3, CAMK1, PPP2R5A, TGFB1I1, TPM1, BTC, TACC1, JADE1, RYR3, PPP1R2, TDRD7, CAP2, CXCL1, DIAPH2, PPP1CB, PPP1R12A, SETMAR, SLC40A1, LMOD1, EXOC7, MEF2C, DTNA, APOM, WDR1, OCRL, ALDH1B1, BCL2L2, SRF, GADD45G, TPM2, PPP1R12B, KALRN, MYL9, ITPKB, ITGA1, PPP1R14A, CACNA1C, DLG3, ENTPD1, MAGI2, NDRG2, ANG, TSPYL2, NLGN1, NCAM1, SYTL4, LPP, LIMS2, RBP1, SLC2A4, CBX7, COL4A6, PLA2G4C, NME3, HDAC5, KHK, H3-3A, CLIC4, PDLIM7, DMD, GNAO1, FLNA, BAD, AKAP6, ILK, CAPN6, CKMT2, PALLD, FHL1, TAGLN, PLN

Column: pone.0102281.s004.xlsx-Table_S3-Gene_symbol
Caption: the same expression pattern in all studies, including several genes related to muscular function (**Table S3**)  Meta-analysis of 316 genes from the supervised analysis (LMS vs. UPS) present in five array datasets.(XLSX)  Click here for additional data file
Genes (312): CYFIP2, ZNF16, RSPH14, ALDH1B1, MANSC1, BCL2L2, RAVER2, ZNF671, NME3, GADD45G, ZER1, EHBP1L1, PKIA, CA3, SUSD4, RBPMS, TMEM106C, PDLIM5, CD9, NR2F2, ITIH4, FZD6, DTNA, ZNF185, XK, MOAP1, KCNK3, TNNI3K, CXCL1, CAMK1, SORBS1, AR, TPM1, TMEM35A, CCR10, LEFTY2, LDOC1, MUS81, HSPB8, TGFB1I1, CAPN6, TDRD7, TCEAL1, GNAL, SOCS2, GPR161, COL4A6, TOB1, GSTM3, SDC4, DNAJB5, PPP1CB, FEZ1, CKMT2, AKT3, ARHGEF17, RPS6KA5, KCNJ8, SLC8A1, DENND2B, NXPH3, NDRG2, VPS28, SLC20A2, THYN1, ZSCAN18, HEPH, GNAO1, MAPK13, CAMK2G, LRRC49, ATP1B1, MYOM2, NAP1L3, PGM5, SPACA9, SH3BGR, ITGB1BP2, SLC25A4, BAD, MPDZ, MAPT, JPH2, DHRS1, AOC3, HAPLN2, JADE1, CFAP410, GNAZ, PLEKHG3, PRDX2, MSRA, TAGLN, CX3CL1, DIXDC1, NIPSNAP3B, ISOC1, CASC3, RCOR3, ZNF711, PBXIP1, ZFAND1, DMD, HSPA2, PDLIM3, KLF8, DCUN1D1, BOLA1, GABBR1, HDAC5, SCARA3, ALS2CL, CLDND1, RAB5B, BFSP1, TNS1, RDH5, RABGAP1L, ZFTRAF1, PALLD, NT5M, MCAM, SMTN, DIDO1, RABGAP1, ZNF219, CAND2, PRPH, EPHX2, SRF, DEGS1, THRA, TMEM47, PPP1R12A, FBXL5, PLA2G4C, TSPYL1, ING4, ITIH5, GPRASP1, CNN1, CRELD1, TBC1D1, ADGRB3, COL4A5, COX7A2, OCRL, ITIH3, TMOD1, MYLK, NCAM1, TACC2, BCHE, TLE2, BTC, MEF2C, TAF9B, DAAM2, PDZRN4, ALDH1L1, TPD52L1, EPPK1, ZNF10, PPP1R2, TLE4, ITGA1, CACNB2, HSPB7, KIAA0753, ILK, MAPK10, MAGI2, AOPEP, FLNA, KCNMB1, RBP1, VIPR2, SLC27A6, CCDC81, CALCOCO1, NLGN1, ADAMTS8, PTPN3, MBNL1, EIF4A2, OSBPL10, HSPB1, NENF, RAB33B, ACTA2, LTBP3, TSPYL2, MICAL1, SVIL, CDKL1, NECTIN3, COQ7, TSPAN2, KHDRBS3, PBX1, LIMS2, HAAO, UQCRB, SLC2A4, BAG2, PCP4, ANKRD6, TBXA2R, SSBP2, KCNH2, ENDOD1, AMT, ZNF250, APBB1, PYCR1, HMOX1, R3HCC1, LDB3, RASL12, CLIP3, FHL1, DGKG, ATP1A2, DMXL1, TLE5, ACBD4, MRPL49, DOCK3, MUC1, CAP2, H3-3A, HDHD3, ADAM22, CASQ2, KHK, FRY, ACTC1, SH3BGRL, TPM2, AMIGO2, DCAKD, INPP5A, PAK3, DLG3, ACTN1, KLHL23, TUB, TSPAN32, ANG, CSRP1, WDR1, KALRN, ME3, DHX35, CBX7, APOM, LAMA5, SLC35A1, CDC42EP3, RIMS3, PDE4D, MPP2, CEP68, JAM3, ITPKB, PPP1R12B, MYL9, GNA14, HAND2, SNX19, AKAP6, ITGA8, PSIP1, CCDC121, PDLIM7, EXOC7, CACNA1C, REEP2, RAI2, RBM38, KCND3, SEMA6A, MEIS1, PRKAA2, CYB5R1, SRC, CLU, CALD1, PPP1R3C, C1QL1, SGCA, IL17B, PLXNB1, RIMS2, WFDC2, ACSM1, PPP2R5A, LPP, CLIC4, FAM131A, TCEAL2, MAPK4, OLFM1, PLN, SPOP, NBEA, LMOD1, SETMAR, TACC1, CHRDL1, TSPOAP1, RYR3
